Paper: PMC7907212
Gene lists read by software from the paper's tables and supplementary files (Rummagene). Names were converted to human gene symbols, whatever the organism studied; row order is not kept.

Column: 41392_2021_465_MOESM6_ESM.docx-1-Gene_Symbol
Caption: lung development data4 into three phases with distinct features: Ph1, Ph2, and Ph3 (Fig. **1a**)  Supplementary materials
Genes (44): BAD, BCL2, BRCA1, CASP9, CAV1, CDC25C, CHEK1, CTNNB1, EIF4E, EIF4EBP1, ELK1, GSK3A, GSK3B, ICAM1, ITGB3, JAK2, JUN, KDR, KIT, KRT18, MAP2K1, MAPK1, MAPK15, MAPK3, MAPT, MDM2, MTOR, MYC, NFKBIA, PDPK1, PTK2, PTK2B, PTPN11, RAC1, REL, RELA, SHC1, SRC, STAT1, STAT3, STAT4, STAT5A, STAT6, TP53

Column: 41392_2021_465_MOESM5_ESM.xlsx-Sheet1-cluster3
Caption: time points of rhesus macaque lung development data4 into three phases with distinct features: Ph**1**  Table S1.Genes enriched in three phases of rhesus macaque lung development
Genes (2180): AACS, AAK1, AARS1, ABCA6, ABCA7, ABCB10, ABCB6, ABCB9, ABCC3, ABCC5, ABCF2, ABCG1, ABCG5, ABHD1, ABHD12, ABHD16A, ABHD5, ABHD6, ABI3, ACAA1, ACAA2, ACACB, ACAD8, ACADVL, ACAP1, ACE2, ACER3, ACKR1, ACKR5, ACOT6, ACOT9, ACP3, ACP5, ACSBG1, ACSL1, ACSL4, ACTMAP, ACTN3, ACTR1B, ACTR3, ACVR1C, ACVRL1, ADA, ADA2, ADAM15, ADAM28, ADAM8, ADAMDEC1, ADAMTS16, ADAMTSL5, ADAP1, ADAP2, ADAT1, ADCK2, ADCY4, ADGB, ADGRA1, ADGRD2, ADGRE1, ADGRE2, ADGRE5, ADGRF1, ADGRG2, ADGRG3, ADGRG5, ADGRL4, ADGRV1, ADIPOR2, ADRB2, ADRB3, AGAP2, AGBL3, AGPAT2, AGR2, AGTPBP1, AGTRAP, AGXT, AHRR, AIFM3, AIM2, AK7, AK8, AK9, AKAP14, AKAP4, AKIRIN1, AKNA, AKR7A2, ALDH1L1, ALDH3A1, ALDH3B2, ALG5, ALOX5, ALOX5AP, ALPL, AMDHD1, AMIGO2, ANGPTL4, ANGPTL7, ANKEF1, ANKMY1, ANKRD1, ANKRD2, ANKRD22, ANKRD29, ANKRD9, ANO3, ANPEP, ANXA3, ANXA4, ANXA5, ANXA7, AOAH, AOPEP, AP1B1, AP1S3, AP3D1, AP5M1, APBA3, APBB1IP, APBB3, APLF, APLP1, APOBR, APOC1, APOE, APPL2, AQP3, AQP7, AQP9, ARAP3, AREG, ARF3, ARHGAP15, ARHGAP26, ARHGAP27, ARHGAP30, ARHGAP4, ARHGAP45, ARHGAP6, ARHGAP9, ARHGDIA, ARHGEF18, ARHGEF2, ARHGEF33, ARID3B, ARL11, ARL13B, ARL4D, ARL8A, ARMC2, ARMC3, ARMC7, ARNT2, ARPC2, ARPC3, ARPP21, ARRB1, ARRDC2, ARSA, ARSB, ASAP1, ASB16, ASCC2, ASNS, ASPHD2, ASPN, ATG13, ATG2A, ATG3, ATG4A, ATG5, ATOSB, ATP12A, ATP13A2, ATP1A1, ATP2A3, ATP2C2, ATP6V0A2, ATP6V1A, ATP6V1B2, ATP6V1D, ATP8B4, AVIL, AXDND1, B3GALNT2, B3GALT2, B3GNT8, B4GALNT3, BAALC, BACE1, BAG1, BATF, BATF2, BATF3, BBLN, BCL2A1, BDH1, BDNF, BECN1, BGN, BICD1, BICDL1, BICDL2, BIN2, BLK, BLOC1S3, BLTP2, BMAL1, BMP1, BNIPL, BPIFC, BPNT2, BRSK2, BSDC1, BSG, BST2, BTK, C11orf16, C11orf24, C16orf54, C19orf38, C1QC, C1QTNF1, C1QTNF3, C1orf162, C1orf167, C1orf54, C1orf56, C1orf87, C20orf96, C2CD4D, C2CD5, C3AR1, C5AR1, C5AR2, C5orf22, C5orf34, C6, C7, C7orf57, C8orf44-SGK3, CA1, CA11, CA4, CA5B, CAB39L, CABCOCO1, CABLES1, CACNA2D4, CALHM2, CAMK1D, CAMK2G, CAMP, CANT1, CAP1, CAPG, CAPN10, CAPN13, CAPN15, CAPN9, CAPNS1, CAPSL, CAPZB, CARD6, CARD9, CARNS1, CARS1, CASP1, CASP3, CAST, CASTOR2, CATIP, CATSPERB, CBR3, CCDC116, CCDC122, CCDC13, CCDC146, CCDC149, CCDC157, CCDC169-SOHLH2, CCDC170, CCDC187, CCDC33, CCDC43, CCDC57, CCDC60, CCDC78, CCDC85A, CCDC88B, CCDC88C, CCDC91, CCDC92, CCDC9B, CCIN, CCL2, CCL20, CCM2L, CCN3, CCNA1, CCND3, CCNDBP1, CCNO, CCR10, CCR4, CCR9, CCSER2, CD101, CD109, CD14, CD163, CD163L1, CD177, CD180, CD1B, CD200R1, CD200R1L, CD244, CD247, CD274, CD300LF, CD300LG, CD302, CD37, CD38, CD44, CD48, CD52, CD53, CD58, CD63, CD68, CD72, CD74, CD82, CD83, CD84, CD86, CD8A, CDC20B, CDC42, CDC42BPG, CDC42SE1, CDH13, CDH23, CDH5, CDK15, CDKL1, CDYL2, CEACAM5, CELF6, CEMIP, CEMIP2, CENPB, CEP104, CEP126, CERCAM, CFAP100, CFAP107, CFAP119, CFAP126, CFAP157, CFAP221, CFAP298-TCP10L, CFAP300, CFAP44, CFAP45, CFAP52, CFAP54, CFAP57, CFAP58, CFAP65, CFAP73, CFAP77, CFAP91, CFAP95, CFB, CFLAR, CFP, CGAS, CGREF1, CHFR, CHGA, CHI3L1, CHI3L2, CHIT1, CHMP2A, CHMP7, CHN1, CHPF2, CHRDL2, CHRNA1, CHRNA4, CHRNA5, CHRNE, CHST12, CHST15, CHST7, CHST9, CHUK, CIB1, CIBAR2, CIITA, CIMIP2B, CIROZ, CKMT1A, CKMT1B, CLCA1, CLCN4, CLCN5, CLCN6, CLCN7, CLDN10, CLDN18, CLDN2, CLDN8, CLEC10A, CLEC2D, CLEC4D, CLEC7A, CLIP1, CLMN, CLN3, CLN8, CLPTM1L, CLUH, CMPK2, CMTM1, CNGA3, CNN1, CNOT8, CNPPD1, CNTD1, COCH, COL12A1, COL25A1, COL4A3, COL8A1, COMP, COQ10A, CORIN, CORO1A, CORO1B, CORO1C, CORO6, CORO7, CORO7-PAM16, COX17, COX18, CPA4, CPM, CPNE2, CPT1A, CPTP, CPVL, CPXM2, CR2, CRACR2A, CRELD2, CRLF3, CRYBA4, CRYBG2, CSF1R, CSF2RB, CSF3R, CSH1, CSH2, CSHL1, CSMD2, CSRP1, CSTB, CTBS, CTDP1, CTNS, CTSA, CTSB, CTSL, CTSS, CTSZ, CWC25, CXCL16, CXCR1, CXCR2, CXCR5, CXorf38, CYB561, CYB561A3, CYB561D1, CYB5R3, CYB5R4, CYBB, CYP27A1, CYP27B1, CYP2C19, CYP2S1, CYTH4, CYTIP, DAB1, DAPP1, DAW1, DBR1, DCAF11, DCAF4L1, DCDC1, DCK, DCLRE1A, DCLRE1C, DDX19A, DDX19B, DDX4, DDX59, DEF6, DEGS1, DELE1, DENND1C, DENND4B, DENND5B, DERL1, DGAT1, DGKA, DGKD, DHCR24, DHCR7, DHH, DHODH, DHRS7, DHRS7B, DHRS9, DHX32, DHX58, DIAPH1, DIRAS2, DIXDC1, DKK1, DMXL2, DNAAF1, DNAAF10, DNAAF11, DNAAF19, DNAAF5, DNAAF6, DNAAF8, DNAH1, DNAH2, DNAH3, DNAH5, DNAH6, DNAH7, DNAH9, DNAI1, DNAI2, DNAJA2, DNAJC10, DNAJC18, DNAJC25, DNAJC28, DNAL1, DNASE2, DNASE2B, DNMT3L, DNTTIP2, DOC2B, DOCK2, DOCK9, DOK1, DOK2, DOK3, DOK6, DOLK, DOP1B, DPEP2, DPEP3, DPH3, DPM1, DPYSL3, DRC1, DRC12, DRC3, DRC5, DRC7, DRD2, DRD4, DRICH1, DTHD1, DUOX1, DUOXA1, DUS1L, DUSP8, DYNLT4, EAF2, EBAG9, EBPL, ECE1, ECHDC1, ECM1, EDC4, EDEM2, EFCAB12, EFCAB13, EFCAB5, EFCAB6, EFHC1, EFHC2, EFNA5, EGR2, EHBP1L1, EHD4, EIF3A, ELAC1, ELF4, ELFN1, ELOVL3, ELOVL4, EMC10, EMC3, EMC7, EMILIN2, EML1, EML3, EML5, ENDOU, ENG, ENO4, ENOX2, ENPEP, ENPP3, ENSA, ENTPD1, ENTPD3, ENTPD7, ENTPD8, EOGT, EPAS1, EPHA2, EPHX3, EPOP, EPSTI1, ERG28, ERGIC1, ERI2, ERICH2, ERICH3, ERP44, ESAM, ESPNL, ESYT1, ETFB, ETFDH, ETV6, EVI2A, EVI2B, EVI5, EVI5L, EXOC2, EXOG, EYA4, EZR, F2RL2, F8, F8A1, F8A2, F8A3, FA2H, FAABTP, FADS1, FADS3, FAM107B, FAM133A, FAM13B, FAM174C, FAM181A, FAM219A, FAM3C, FAM50A, FAM78A, FAM89A, FANCM, FANK1, FAR1, FAR2, FASN, FAXDC2, FBLN2, FBXO15, FBXO2, FBXO33, FBXW10, FBXW10B, FCAR, FCER1G, FCGBP, FCGR1A, FCGR2A, FCGR2B, FCGR2C, FCGR3A, FCGR3B, FCHO1, FCHSD1, FCN3, FCRL5, FDPS, FER, FER1L6, FERMT3, FFAR2, FFAR4, FGD2, FGD4, FGFBP2, FGR, FHAD1, FIBCD1, FICD, FKBP1A, FKBP5, FLACC1, FLI1, FLNA, FLT3, FLVCR1, FMN1, FMNL1, FN1, FNBP1, FNDC1, FOCAD, FOSL1, FOXD2, FOXN4, FOXO4, FPR1, FPR2, FPR3, FRG1, FRMD8, FRMPD2, FRZB, FSTL4, FUS, FUT1, FXYD5, FYRD1, FZD4, G6PD, GAB3, GADL1, GAL3ST2, GALK1, GALNS, GALNT10, GALNT2, GALNT6, GARS1, GAS2L1, GAS2L2, GAS7, GASK1B, GATA2, GBA1, GCC1, GCFC2, GCH1, GCLC, GCNA, GCSAM, GDNF, GGA1, GIMAP4, GIMAP8, GIPC1, GIT2, GJA1, GLB1, GLDN, GLP1R, GLP2R, GLRX, GLS, GLUD2, GLYATL1B, GMFG, GMPPB, GNB1, GOLGA6A, GOLGA6B, GOLGA6C, GOLGA6D, GOLGA8F, GOLGA8G, GOLGA8H, GOLGA8J, GOLGA8K, GOLGA8M, GOLGA8N, GOLGA8O, GOLGA8Q, GOLGA8R, GOLGA8S, GOLGA8T, GOLM1, GOT1, GP2, GP6, GPALPP1, GPATCH11, GPATCH3, GPCPD1, GPD1, GPHRA, GPHRB, GPM6A, GPNMB, GPR137B, GPR146, GPR150, GPR155, GPR160, GPR34, GPR37, GPR4, GPR65, GPR82, GPR84, GPSM3, GPX1, GPX2, GPX4, GRB10, GRB2, GREB1L, GREM1, GRIA3, GRIK1, GRIK4, GRIN1, GRIN2C, GRK2, GRK3, GRK7, GRM1, GRM3, GRN, GSDMD, GSN, GSTCD, GTPBP2, GZMA, H2AJ, HACE1, HACL2, HADHA, HAGH, HAGHL, HAL, HARS2, HCAR2, HCAR3, HCK, HCLS1, HCN2, HCST, HEATR9, HECTD3, HEG1, HELZ2, HERC5, HERC6, HGS, HHEX, HIPK2, HIRA, HK1, HK3, HLA-DMB, HLA-DOA, HLA-DPA1, HLA-DRB5, HLA-F, HM13, HMCN1, HMGCR, HMGCS1, HMOX2, HOATZ, HOMER1, HOPX, HOXA7, HP, HPCAL1, HPR, HR, HRAS, HRCT1, HSD17B12, HSD17B14, HSD17B7, HSD17B8, HSDL2, HSPA12B, HSPA14, HSPA5, HSPE1-MOB4, HTD2, HTR1B, HTT, HYAL1, HYAL2, HYCC1, HYDIN, HYOU1, IARS1, ICA1, ICAM1, IDE, IDI1, IDO1, IFFO1, IFI27, IFI44, IFI44L, IFI6, IFNAR2, IFT54, IGF1R, IGFBP7, IGSF6, IGSF8, IKBKB, IKBKG, IKZF1, IL12RB1, IL12RB2, IL18BP, IL18R1, IL18RAP, IL1R1, IL1R2, IL1RN, IL20RB, IL21R, IL2RA, IL2RG, IL31RA, IL33R, IL5RA, IL7, IL7R, ILK, INHA, INPP5B, INPP5K, INSYN2A, INTS2, INTS3, IQCE, IQCJ-SCHIP1, IRAG2, IRAK1, IRF4, IRF5, IRF8, IRGQ, IRS1, ISM1, ITFG1, ITGA10, ITGA11, ITGA2, ITGA5, ITGA6, ITGAL, ITGAX, ITGB2, ITGB3, ITGB5, ITGBL1, ITIH3, ITIH4, ITM2B, ITPK1, ITPR1, JAK3, JAML, JDP2, JHY, JMJD8, JSRP1, KANK1, KANK3, KAT14, KATNAL2, KCNA3, KCNAB2, KCNK1, KCNK13, KCNK7, KCNMB4, KCNN2, KCTD5, KIAA1549L, KIAA2013, KIF19, KIF1A, KIF3A, KIF3C, KIFAP3, KISS1, KIZ, KL, KLF2, KLF6, KLHDC8A, KLHDC8B, KLHL18, KLHL2, KLHL41, KLHL5, KLHL6, KLRG1, KMO, KREMEN1, KRT18, KRT27, KRT7, KRT75, KRT80, KYAT1, KYNU, L1TD1, L2HGDH, LACC1, LACTB, LACTB2, LAMA1, LAMC3, LAMP1, LAMP3, LAMP5, LAP3, LAPTM5, LARP1, LAT2, LCA5L, LCN12, LCN15, LCP1, LCP2, LDB2, LDLR, LEFTY1, LEFTY2, LEMD2, LEPROTL1, LFNG, LGALS3, LGALS3BP, LGALS9, LGALS9B, LGALS9C, LGI3, LGMN, LGR6, LIG4, LILRA5, LILRA6, LILRB3, LILRB5, LIMS2, LIN37, LIPE, LIPT2, LITAF, LKAAEAR1, LMBRD2, LMNA, LMTK2, LNX1, LOC102725035, LOC107987425, LOC107987462, LONP1, LPAR5, LPCAT3, LPIN2, LPXN, LRG1, LRIG3, LRRC10B, LRRC15, LRRC23, LRRC25, LRRC39, LRRC43, LRRC57, LRRC59, LRRC8A, LRRC8C, LRRC8D, LRRC9, LRRN4CL, LSP1, LSR, LSS, LST1, LTBR, LTC4S, LTO1, LY96, LYL1, LYN, LYST, LYZ, MACIR, MAFG, MAK, MAMDC2, MAN2A1, MAN2B1, MAN2B2, MAP2, MAP2K3, MAP3K10, MAP3K12, MAP3K19, MAP4K1, MAP7D1, MAPK10, MAPK15, MAPK4, MAPK9, MAPKAPK2, MAPKAPK3, MARCHF10, MARCHF3, MARCO, MARS1, MAST3, MATK, MBD2, MCEMP1, MCF2L2, MCIDAS, MCOLN1, MCUR1, ME2, MED12L, MED16, MED25, MED8, MEFV, MERTK, METTL13, METTL24, MFAP5, MFNG, MFSD1, MFSD12, MFSD2A, MFSD6, MGAM, MGAT4B, MGLL, MGST3, MICOS13, MICU2, MID1IP1, MIEF1, MILR1, MINDY3, MINK1, MKNK1, MLX, MLXIPL, MMD, MMP1, MMP14, MMP24-AS1-EDEM2, MMP25, MMP28, MMP9, MMRN1, MMRN2, MOB2, MOGS, MON1B, MORC4, MOSPD1, MPP4, MPPED1, MRC1, MRM1, MROH1, MRPL16, MRPL34, MRS2, MRTFA, MRTFB, MS4A14, MS4A15, MS4A6A, MS4A8, MSR1, MTDH, MTHFD2, MTHFR, MTIF2, MTMR14, MTMR6, MTX3, MUC15, MUC5B, MVD, MVK, MVP, MX1, MXRA5, MYB, MYD88, MYF6, MYH15, MYL5, MYO18B, MYO1A, MYO1F, MYO1G, MYO5A, MYO7B, MYO9B, MYOM1, MYRFL, NAA60, NAAA, NABP1, NADK, NAGS, NAIP, NALCN, NALF2, NAP1L3, NAPA, NAPRT, NAPSA, NCDN, NCF1, NCF2, NCF4, NCKAP1L, NCLN, NCR1, NDRG4, NDUFAF7, NDUFB9, NDUFS7, NECAP2, NEDD4, NEK10, NEK5, NFASC, NFKBIB, NFKBID, NGEF, NHLRC3, NIBAN2, NIN, NINJ1, NIPA2, NIT2, NKX3-1, NLRC5, NLRP3, NME4, NME9, NMRK1, NNMT, NOD1, NOD2, NOS1, NOS2, NOS3, NOTCH4, NPAS2, NPC1, NPL, NPLOC4, NPR1, NPR3, NPW, NPY4R, NPY4R2, NQO1, NR1I2, NRG1, NRSN1, NT5C3A, NUB1, NUCB1, NUDT7, NUP85, NWD1, NXN, OAS1, OAS2, OASL, OAZ1, ODAD2, ODAD3, ODAD4, OGDH, OGFOD2, OGFRL1, OLFM4, OLR1, ORAI2, ORM1, ORM2, OS9, OSBPL11, OSGIN1, OSM, OSMR, OSTM1, OTUD3, OTUD7A, OTULINL, OVOL1, OXNAD1, P2RX1, P2RX6, P2RY1, P2RY12, P2RY6, P3R3URF-PIK3R3, P4HA3, P4HB, PABPC1L, PACRG, PAK4, PALD1, PALLD, PALM, PANK3, PANX1, PAPPA, PAQR3, PAQR5, PARP4, PARP6, PARP8, PARP9, PARVG, PAXX, PBDC1, PC, PCBP3, PCCB, PCDH1, PCED1B, PCK2, PCNX4, PCSK6, PCSK7, PCSK9, PCTP, PDCD1LG2, PDE12, PDE1C, PDE4D, PDE8A, PDIA3, PDK4, PDLIM1, PDLIM4, PDPR, PDZRN4, PEA15, PECAM1, PEDS1, PEF1, PELI3, PET100, PEX7, PFN4, PGAP6, PGBD1, PGR, PHACTR4, PHF11, PHF7, PHKG1, PHLDA2, PHTF1, PHTF2, PHYHD1, PHYHIP, PI16, PI4KA, PICK1, PIERCE2, PIGK, PIGQ, PIGR, PIGS, PIGT, PIH1D1, PIH1D2, PIK3AP1, PIK3CB, PIK3CG, PIK3R5, PIP4K2C, PITPNM1, PKD1L3, PKD2, PKN3, PLA1A, PLA2G4C, PLAC8, PLAU, PLAUR, PLBD1, PLBD2, PLCB2, PLCB3, PLD1, PLEK, PLEKHB2, PLEKHM1, PLEKHM2, PLEKHN1, PLGRKT, PLIN1, PLIN4, PLK3, PLP2, PLPP5, PLTP, PLXDC2, PLXNC1, PLXND1, PM20D1, PNOC, PNPLA6, PNPT1, PODNL1, POGLUT1, POLG, PON3, POPDC2, PORCN, POU2AF2, POU2F2, PPARG, PPARGC1B, PPCS, PPIL6, PPM1F, PPP1R10, PPP1R11, PPP1R12C, PPP1R9B, PPP2R1B, PPP4R4, PPP6C, PPP6R1, PPT1, PRAM1, PRDM1, PRDX1, PREX1, PRG4, PRKAB1, PRKAR2A, PRKCB, PRKCE, PRKX, PRMT8, PROS1, PROSER1, PROSER3, PRPS1, PRR13, PRR14, PRSS55, PRUNE2, PRX, PSAP, PSEN2, PSMB2, PSMC5, PSMD6, PSME4, PSTPIP1, PTCRA, PTGER2, PTGER4, PTGFR, PTGIS, PTPN11, PTPN7, PTPN9, PTPRB, PTPRC, PTPRE, PTPRN2, PVR, PWWP3B, PYGB, PYGL, PYY, R3HDM4, RAB11FIP3, RAB11FIP5, RAB15, RAB19, RAB36, RAB44, RAB4B, RAB6B, RAB9A, RABAC1, RABGGTA, RAD23A, RADIL, RAI14, RAI2, RAMP2, RAP1A, RAP1B, RAP1GAP2, RAPH1, RAPSN, RARA, RARRES1, RASA4, RASA4B, RASAL1, RASAL3, RASEF, RASGRP4, RASIP1, RASL10B, RASSF1, RASSF4, RBFOX1, RBM11, RBM19, RBM20, RCAN1, RCAN2, RCAN3, RDH11, RECQL, REL, RELL2, RELT, RENBP, REPS2, RER1, RETSAT, REXO1, REXO2, RGCC, RGS11, RGS18, RGS6, RGS7BP, RHBDF2, RHBDL2, RHEX, RHOBTB3, RHOG, RHOQ, RHOXF2, RHOXF2B, RIBC2, RIGI, RILPL2, RIMS2, RIN1, RIPK1, RIPK2, RIPOR1, RIPOR2, RIPPLY1, RMDN3, RNASE6, RNASEH1, RNASET2, RNF123, RNF126, RNF31, RNF32, RNF34, RNF39, RNFT1, RNH1, RNPEPL1, ROBO4, RPN2, RPS6KA1, RPS6KA4, RPS6KA5, RPS6KL1, RRAS, RRBP1, RRM2B, RSPH1, RSPH10B, RSPH10B2, RSPH4A, RSU1, RTCA, RTEL1, RTN1, RTN3, RTN4, RTP4, RUBCNL, RUFY4, RUNX2, RUNX3, RUSC1, RWDD2A, RWDD2B, RXFP1, S100A11, S100A2, S100A3, S100A4, S100A6, S100A9, SAMD12, SAMD3, SAMD9, SAMSN1, SASH3, SAXO2, SCAMP4, SCARA5, SCARB1, SCARF1, SCGB1A1, SCGB3A1, SCGB3A2, SCHIP1, SCIN, SCML4, SCN1B, SCNN1B, SCPEP1, SDCBP2, SDF4, SDHB, SEC14L3, SEC61A1, SEC62, SELENOT, SELL, SELPLG, SEMA3G, SEMA4A, SEMA6A, SEMA6B, SEPTIN10, SEPTIN8, SERPINA1, SERPINA3, SERPINA5, SERPINB10, SERPINB11, SERPINB5, SERPINB8, SERPINI1, SERTAD1, SERTAD4, SETD6, SETD7, SFN, SFRP4, SFTPC, SFXN1, SFXN3, SFXN5, SGCG, SGK1, SGK3, SGSH, SGSM1, SGTB, SH2B3, SH2D3C, SH2D4A, SH3BP5L, SH3GL2, SH3GL3, SH3GLB1, SH3RF2, SH3TC1, SHARPIN, SHFL, SHISA4, SHKBP1, SHROOM1, SHTN1, SIGLEC1, SIGLEC10, SIGLEC11, SIGLEC5, SIPA1, SIPA1L1, SIRPA, SIRPB1, SIRPB2, SIRPG, SIX2, SKIC2, SLA, SLA2, SLAMF1, SLAMF6, SLAMF7, SLAMF8, SLAMF9, SLC11A1, SLC12A6, SLC13A3, SLC15A1, SLC15A3, SLC16A14, SLC16A6, SLC16A7, SLC16A9, SLC17A5, SLC17A8, SLC17A9, SLC18A1, SLC19A1, SLC1A1, SLC1A4, SLC1A5, SLC20A2, SLC22A15, SLC22A4, SLC24A4, SLC25A19, SLC25A20, SLC25A23, SLC25A35, SLC25A38, SLC25A4, SLC25A47, SLC25A48, SLC26A2, SLC26A5, SLC26A8, SLC26A9, SLC27A3, SLC28A3, SLC2A5, SLC2A6, SLC2A8, SLC30A2, SLC31A2, SLC35A2, SLC35A4, SLC35D4, SLC35E4, SLC35F3, SLC35H1, SLC36A1, SLC38A10, SLC38A11, SLC38A12, SLC38A2, SLC38A4, SLC38A7, SLC38A9, SLC39A1, SLC39A13, SLC39A7, SLC43A3, SLC44A5, SLC46A1, SLC47A2, SLC4A11, SLC52A1, SLC5A11, SLC66A1, SLC66A2, SLC68A1, SLC6A16, SLC6A4, SLC6A6, SLC6A9, SLC7A1, SLC7A11, SLC7A7, SLC7A8, SLC9A1, SLC9A7, SLC9A8, SLCO2A1, SLCO3A1, SLCO4A1, SLU7, SMAD9, SMAP1, SMAP2, SMCO2, SMG5, SMIM14, SMOC2, SMYD4, SNAI3, SNPH, SNX10, SNX11, SNX20, SNX29, SOAT1, SOAT2, SOHLH2, SORBS1, SORBS3, SORCS2, SORL1, SORT1, SOWAHD, SP100, SP140, SPACA9, SPAG1, SPAG17, SPAG4, SPAG6, SPAG8, SPAG9, SPATA13, SPATA17, SPATA18, SPATA2, SPATA25, SPATA2L, SPATA33, SPATA6L, SPECC1, SPG11, SPHK2, SPI1, SPMIP6, SPN, SPNS1, SPRED1, SPRING1, SPRTN, SPSB1, SPTLC3, SQLE, SREBF2, SRPRB, SSH2, SSH3, ST14, ST3GAL4, ST6GAL1, ST6GALNAC1, ST8SIA5, STAB2, STAC3, STAP1, STARD3, STARD3NL, STARD8, STAT1, STAT4, STAT5A, STEAP1, STEAP1B, STEAP2, STIM2, STING1, STK17A, STK26, STK32B, STK40, STN1, STX5, SULF2, SULT1A1, SULT1A2, SUN2, SURF1, SURF4, SUSD5, SYBU, SYF2, SYK, SYN1, SYNDIG1, SYT13, SYT14, TAC1, TACC2, TACR2, TAF5L, TAF8, TAGAP, TAGLN, TAP1, TASL, TBC1D10C, TBC1D16, TBC1D25, TBC1D4, TBC1D9, TBC1D9B, TBXAS1, TCEAL1, TCF25, TCIRG1, TCN2, TCP11, TDRD6, TECPR1, TEKT1, TEKT5, TEPSIN, TES, TEX26, TFAP2E, TFCP2L1, TGFB1, TGFBI, TGM1, TGM7, THBD, THEMIS, THEMIS2, TIGAR, TIMM10B, TIMM17A, TIMP1, TINAGL1, TIPE2, TKTL1, TLE6, TLL2, TLR1, TLR2, TLR4, TLR6, TLR8, TM4SF19, TM4SF5, TM6SF1, TM7SF3, TMBIM1, TMC5, TMC6, TMCC1, TMCO1, TMED10, TMEM100, TMEM102, TMEM109, TMEM120B, TMEM150B, TMEM150C, TMEM156, TMEM165, TMEM179B, TMEM191B, TMEM191C, TMEM214, TMEM222, TMEM25, TMEM259, TMEM273, TMEM38B, TMEM41B, TMEM50A, TMEM51, TMEM71, TMIGD3, TMOD2, TMOD4, TMPRSS9, TMTC1, TMUB1, TNFRSF11B, TNFRSF18, TNFRSF1B, TNFRSF21, TNFSF10, TNFSF12, TNFSF13B, TNRC6B, TNS2, TOGARAM2, TOR3A, TOX2, TPK1, TPM3, TPP1, TPRA1, TPST2, TRABD, TRABD2A, TRABD2B, TREH, TREM1, TREM2, TRIB3, TRIM22, TRIM29, TRIM35, TRIM37, TRIM55, TRIM63, TRIM8, TRIOBP, TRIP4, TRMU, TRNP1, TRPM2, TRPM6, TRPV1, TRPV2, TSFM, TSG101, TSHR, TSNAXIP1, TSPAN1, TSPAN10, TSPAN13, TSPAN14, TSPAN33, TSPAN4, TSPAN7, TSPO, TSSK2, TTC1, TTC13, TTC16, TTC24, TTC7A, TTLL6, TTLL7, TTLL9, TUBB, TUBB2B, TUT7, TYROBP, UACA, UBA5, UBAC1, UBASH3B, UBE2D1, UBE2L6, UBXN8, UCHL5, UCP2, UFD1, UGGT1, UGT1A1, UMODL1, UNC5B, UNC93B1, UPF3A, UPP1, USB1, USF1, USHBP1, USP18, USP39, UTP15, UTS2R, VASH2, VASP, VAT1, VAV1, VAV3, VCP, VDR, VEGFC, VIPR1, VMO1, VNN1, VNN2, VPS18, VPS26C, VPS29, VPS36, VPS39, VSIG10L, VSIG4, VWA3A, VWA5B1, VWF, WAS, WASF3, WASHC5, WDFY2, WDFY4, WDR1, WDR33, WDR38, WDR49, WDR81, WFDC1, WHR1, WHRN, WIPF1, WIPI1, WNT3, WNT5B, WNT9A, WSB1, WSB2, WWC3, WWP2, XAF1, XDH, XPA, XPO6, XPOT, XPR1, XYLT1, YARS1, YBX1, YWHAB, YWHAZ, ZBBX, ZBED4, ZBP1, ZBTB24, ZBTB46, ZBTB47, ZC3H12A, ZDHHC14, ZDHHC16, ZDHHC24, ZDHHC7, ZDHHC9, ZFAND4, ZFYVE26, ZFYVE27, ZHX3, ZMAT3, ZMIZ2, ZMYND10, ZMYND15, ZNF101, ZNF106, ZNF200, ZNF23, ZNF277, ZNF283, ZNF350, ZNF366, ZNF385C, ZNF474, ZNF529, ZNF582, ZNF600, ZNF609, ZNF611, ZNF671, ZNF699, ZNF7, ZNF700, ZNF706, ZNF75A, ZNF792, ZNF850, ZNF862, ZNHIT2, ZSCAN10
